Source: Rummagene, which extracts columns of genes from supplementary tables. Genes are given as human symbols even where the study used another organism, and not in the table's order.

Genes (6): CD2, XK, RBPJ, RAD51B, LSP1, CTSB
Column: 41467_2024_48620_MOESM2_ESM.pdf-4-SCENT_gene

Genes (35): NFIX, STAT3, SPIB, KLF10, TBX21, KLF2, JUND, SREBF2, CEBPD, BATF, IRF1, RELA, IRF4, ETS1, RUNX3, NFIB, ZBTB7A, STAT1, TEAD1, EBF1, SOX17, JUN, GATA3, NFATC3, TCF7, NFATC4, FOS, TBX19, LEF1, SP3, NFKB1, KLF4, EOMES, SPI1, FOSL1
Column: 41467_2024_48620_MOESM2_ESM.pdf-5-TF_motifs

Genes (82): RAB11FIP3, FMN1, DIABLO, SEPTIN10, G6PD, KLRD1, MTHFD1, ANKRD7, NR4A1, ENPP5, SIPA1, IGFBP6, GZMB, BSN, PALM2AKAP2, GALNT3, NUDT6, IL6ST, KLC2, SPART, MATK, IVD, LAMB3, XRCC1, NT5E, ADHFE1, SOBP, HRAS, GABARAPL1, RBM12B, DNPEP, CST7, CD8A, TST, KLF16, CD4, TFAP2E, SLC25A25, ZNF326, GRPR, EOMES, EIPR1, CTSB, PIK3CD, IL7, SCD5, POGLUT3, LAG3, SLC27A3, CIITA, STYK1, FKBP11, KLF7, GNGT2, AMMECR1L, FXYD2, TIGIT, TCEA1, ME3, VASH2, KLHL23, TERT, PTCH1, RAB2A, KAZN, ITM2C, MAPK10, ZNF514, NHLRC4, RESF1, ALOX12B, IRS2, AKR1E2, YBX3, CRTAM, ZNF165, TBXAS1, PPP2R2B, LSM5, ADAP1, KCTD19, TNIP3
Column: 41467_2024_48620_MOESM5_ESM.xlsx-Data_S1-Unnamed_1

Genes (93): TCF7L2, NFIX, JUN, NFKB1, CEBPB, JUNB, CEBPA, TEAD1, ETV5, KLF9, MEF2C, STAT1, MAZ, ZBTB7A, STAT2, RUNX2, KLF5, SP1, SP3, MEF2D, ETV6, CEBPG, NFKB2, USF1, NFATC3, EBF1, NFIC, HLF, NR4A2, KLF10, KLF4, ATF4, ELF1, MGA, RUNX3, MEF2A, BATF, RREB1, TBX21, SOX4, ELK4, EGR1, REL, EBF3, IRF9, SMAD3, NFATC4, FOSL2, SOX17, JUND, IKZF1, FLI1, TBX19, FOSL1, STAT3, ZNF263, FOSB, SPI1, JDP2, SMAD4, BACH1, NFE2L1, RORC, GATA3, NFIB, RFX2, SREBF2, BATF3, GABPA, SP4, IRF4, LEF1, CEBPD, ETS1, ZNF460, ZEB1, SPIB, TEAD3, USF2, TF, ERF, RELA, NFATC2, TEAD2, ZNF148, EOMES, SMAD2, IRF1, ATF2, FOS, SOX13, KLF6, KLF2
Column: 41467_2024_48620_MOESM5_ESM.xlsx-Data_S2-Unnamed_2

Genes (259): COL14A1, ROR2, POSTN, MS4A1, GZMH, COL19A1, IL1B, COLEC12, SELP, SPATA13, GJA4, RUNX1, GDPD5, LAYN, NR3C1, PDCD1, TET2, VIPR1, ITGBL1, CCL4, C1QA, RCAN2, GZMA, GNG12, LPL, JAG1, NOTCH3, GUCY1B1, COL4A1, STAM, PLEKHG1, GAS7, VSIG4, PTPN13, FCER1A, RAB37, SELL, C1orf115, LYVE1, RIN1, BACH2, GABRB2, PLSCR2, DCN, KIRREL3, VPS13D, PI16, KCNMA1, FGR, IL7R, SAMSN1, KLRG1, NRARP, HLA-DPB1, SUSD5, FOXP1, MMP3, ITM2C, CCL2, COL15A1, RIPOR2, MEIS2, ZEB2, ZNF135, IFNG, SLC4A4, ZBTB16, CD83, LTBP4, MERTK, SPP1, MAST4, IL23A, ITGA6, MRC1, CST7, MGLL, RAD51B, PRDM1, IL6ST, MYRIP, EMP2, PBX4, CFAP276, SGMS2, ELN, CTLA4, CRTAC1, GZMK, DPP4, CSTB, TFAP2A, ITGAX, FABP5, CTSD, SIK3, COL13A1, CD8A, N4BP3, CD27, NR1H2, FCN1, RGCC, FNDC3B, GZMB, IGF1, SPARC, AOAH, CPM, SMAD3, TIMD4, ANXA1, RNF150, COCH, CDH13, BICC1, MAL, ZNF471, CD37, TLE1, TPD52, PLAUR, TFF3, PRG4, FGFBP2, IRS2, AGAP1, SEMA3G, APOLD1, VCAN, PDPN, SEPTIN4, IL6, DIABLO, CD55, NPTX2, LAMP1, CD34, PLEKHA2, CLIC5, RRBP1, IL2RA, SELENOP, FARP1, CCR7, NCKAP5, NDST1, BANK1, CXCL13, MZB1, FAM151B, CLEC10A, SLC9A9, SEMA3D, CLU, ITGA11, CCL21, VCAM1, SDC1, SHANK2, CCL5, FN1, CD24, BTD, MFAP5, NFKBIA, AFF3, PROX1, PDE3A, MSANTD3, PRICKLE4, COL4A2, ITGAM, FUT8, MTSS1, CD19, NRG3, CCL14, NES, RTKN2, RND3, PKHD1L1, C1QB, IFRD1, CCDC89, ALPL, CCSER1, PCSK5, SSUH2, FCRL5, MARCKS, ANAPC1, CTIF, CASS4, CYP4F12, ARID5B, RASAL1, EDIL3, SGCD, IKZF2, BMP2K, GNLY, FBLN2, TERT, CXCL12, A2M, FOXP3, TPM1, CREB3L2, CD4, CALD1, TSHZ2, PLTP, APP, ZNF831, MMP1, PEG10, CD38, HTRA1, FCER2, FBLN7, ZNF667, ATP13A3, CPB1, CD74, NFATC4, MCAM, ARHGAP24, MYBL1, CCR2, HLA-DRA, MARCO, F13A1, TOX, PDE4D, PDE7B, SUOX, CD36, SOX5, RAB30, ARHGAP22, PDGFRB, PRF1, ANK3, XBP1, AUTS2, PLCB1, DOCK5, NKG7, CD1C, CD163, TGFBR3, THY1, KAZN, PARD6G, SFRP1, ANKRD28, CCDC33, CRTAM
Column: 41467_2024_48620_MOESM5_ESM.xlsx-Data_S4-Unnamed_3

Paper: PMC11143375
